Paper: PMC8921997
Gene lists read by software from the paper's tables and supplementary files (Rummagene). Names were converted to human gene symbols, whatever the organism studied; row order is not kept.

Column: jiab381_suppl_supplementary_tables.docx-0-Downregulated_genes_in_Inactive_Carriers_vs_Healthy_Control_1
Caption: change, ≥1.5; adjusted P ≤.05 identified 110 differentially expressed genes (DEGs) (Figure 1A and **Supplementary Table 1**)  Click here for additional data file
Genes (110): ACAT1 ACTG1 ADH1C ADH4 ADH5 AIFM1 AKR1C4 AKR1D1 ALB AMBP AOAH APOA2 APOC1 APOH APOM ATOH8 ATP5F1A BCHE BTN3A1 CALR CAT CD84 CELF2 CLPTM1L COL7A1 CTSL CYP2A6 DBI DECR1 DOCK10 DOCK2 ECHS1 EFHC1 EPHX1 EVC FABP1 FGD2 FN1 FOLH1 GATM GBP5 GC GFOD1 GGH GLUD1 GSTA1 H1-4 HCLS1 HPX HRG HSD11B1 HSD17B10 HSD17B6 IKZF1 IL10RA IRF6 ITGA4 ITIH2 KCNAB2 KDR KLF6 LCP2 LIPC LIPG LRRN3 MACROH2A1 MAGED1 MTURN NDUFS2 ORM1 ORM2 PARK7 PCCB PDE7A PDZD2 PHYH PON1 PRDX1 PSAP PTDSS1 RCSD1 RESF1 RPN2 RTN4 SERPINA4 SERPINA6 SERPINC1 SERPINF1 SLC27A2 SLC2A2 SLC38A1 SLCO1B1 SOD1 TF TM4SF4 TM7SF2 TMEM176A TMEM176B TNFAIP2 TRAM1 TRIM22 TTR UBB UGT2B10 UGT2B15 UGT2B4 UGT2B7 UROD XAF1 ZNF700

Column: jiab381_suppl_supplementary_tables.docx-2-GeneID
Caption: change, ≥1.5; adjusted P ≤.05 identified 110 differentially expressed genes (DEGs) (Figure 1A and **Supplementary Table 1**)  Click here for additional data file
Genes (268): ABCB9 ABLIM3 ACKR4 ACY1 ADAM19 ADAT2 ADH1B ADH1C ADHFE1 ADRA2B AFAP1 AFG2B ALDH1B1 ALDH3A2 ALDH8A1 ALMS1 ALYREF ANKAR ANO7 ANP32B APLP2 APPL2 ARHGAP31 ARMC10 ATG16L1 ATG9B ATP6V0A2 ATP8B4 BBS2 BTAF1 C10orf67 C11orf65 C12orf57 CASP4 CAST CCDC191 CCDC47 CCNL1 CCNY CD63 CD81 CD99 CDIP1 CEP170 CEP83 CGRRF1 CLDN23 CNPPD1 CNTLN COX20 CRY1 CSRP1 CUTA CWC25 CYP39A1 DAG1 DAPP1 DCLK3 DCLRE1C DDX53 DFFB DHTKD1 DNAH17 DNMT3A DOP1A DPP8 DUSP2 DUSP6 DXO DYNLL2 EAF1 ECI1 EGLN2 EGR2 EIF4B ELL ERGIC3 ERLIN2 EXOSC6 EXT1 EXT2 FAM151A FGFR1 FMO3 FOLH1 GCNT2 GDF7 GJA5 GLG1 GLTPD2 GMEB1 GNGT2 GOLGA4 GPATCH8 GRIN2B GSK3A GSTA2 GSTM1 HAO1 HEATR1 HLA-DMA HNF1B HRG HTATSF1 HTR3E IGFBP4 IGSF6 IGSF8 ILRUN IMP3 INHBC IP6K1 IRF9 ISG15 JCAD KAT6B KAT7 KLHL2 KPNA7 KYAT1 LBH LGI1 LIPT2 LRRN1 LYRM2 MAGED2 MAP1B MAP3K8 MAPKAPK5 MARVELD1 MCAM MCAT MCM8 MDC1 METTL2A METTL6 MIS18BP1 MMADHC MON2 MRAS MRFAP1 MTTP NAP1L2 NCBP2 NDUFB3 NDUFB9 NDUFS3 NEMF NOB1 NOL4L NTHL1 NUDT16 NUTM2D ODF2L OR2A1 PAFAH2 PAGR1 PCDHB5 PCDHGA11 PEBP1 PFN1 PGM1 PIK3CB PIN1 PNMA8B PPARD PPP2R2D PSME3IP1 PTK7 PXMP2 RAB34 RAB37 RAD51D RALYL RBM26 RBP4 RBPMS REEP6 RETREG2 RNF130 RNF20 RPL24 RPL41 RPS14 RPS6KL1 RTKN2 S100A13 SAMD9L SDC2 SECISBP2 SGK2 SHOC1 SHTN1 SLC10A5 SLC25A13 SLC25A33 SLC25A52 SLC37A1 SLC6A12 SLF1 SMIM12 SMIM19 SNX12 SOAT2 SOD1 SON SORD SOWAHC SPDYE21 SPG11 SRSF3 STK10 STXBP6 SUCLG2 SUGP2 SUPT7L SUPV3L1 TANK TAS2R30 TBC1D3H TBCE TCEANC2 TECTB TENM4 TIMM8A TM2D2 TM4SF4 TM4SF5 TMEM176B TMEM208 TMEM38A TMEM64 TOPBP1 TPP2 TRIM62 TRMT61B TRO TTC6 TXN UQCRH USP16 USP37 USP4 VPS8 WDR48 WSCD1 ZC4H2 ZFC3H1 ZFP62 ZKSCAN4 ZKSCAN5 ZMAT2 ZNF202 ZNF232 ZNF407 ZNF431 ZNF546 ZNF567 ZNF574 ZNF587 ZNF654 ZNF700 ZNF750 ZNF790 ZSCAN23 ZSCAN30 ZSCAN31 ZSCAN9

Column: jiab381_suppl_supplementary_tables.docx-3-GeneID
Caption: change, ≥1.5; adjusted P ≤.05 identified 110 differentially expressed genes (DEGs) (Figure 1A and **Supplementary Table 1**)  Click here for additional data file
Genes (264): ABCC1 ABCE1 ACAD8 ACCS ACD AGXT2 AKAP7 ALG10 ALG11 AMDHD2 ANKS4B ANO6 API5 ARF6 ARHGAP24 ARID5A ATP6V1H B3GNT2 BCL7A BMI1 BMPR2 BRD7 BTN2A2 C17orf78 C1orf159 C3orf49 CASP2 CCDC34 CCDC88B CD320 CDK10 CELF3 CEP250 CEP83 CFI CHD8 CHERP CHORDC1 CHTF18 CLDN1 CLMB CLMN CLTC CNPPD1 COA8 CUL5 CXCL2 CYP2A7 DCBLD2 DDX1 DENND4C DESI2 DHX32 DKC1 DNAJB9 DPEP2 DPH3 DPM2 DTWD2 DUSP1 DUSP14 DUSP16 ECHDC2 EDNRB EFR3A EMC8 EMP1 ENC1 EPB41 F2RL2 FAM107B FAM114A2 FAM135A FAM169A FAM20C FAM3C FRG1 FUNDC2 GFPT1 GLI4 GOLGA8H GPR37L1 GSKIP GTF2H4 H1-3 H1-4 HAAO HABP4 HDAC6 HECTD4 HEY2 HNRNPF HOOK3 HSF5 IDO2 INCA1 INSIG2 INTS11 ITGAV ITPRIPL2 KCNAB2 KDELR2 KDM4A KIF21B LDB1 LGALS3 LHPP LHX2 LIG3 LONP1 LRRC19 LRRC70 MAD2L1BP MAN1B1 MBD1 ME3 MID1 MNMIP1 MOGAT2 MON2 MTG1 MTHFS MTPN MTSS2 MTX3 NAA50 NAGLU NAMPT NAP1L1 NBEAL2 NECTIN3 NISCH NLRC5 NOMO2 NRROS OSTC OXER1 PAK1 PAK2 PAXIP1 PBX1 PDCD6IP PDE1A PDHA1 PDS5B PHF19 PITPNB PLA2G12B PLCG2 PLCXD1 PLEKHG1 PLK4 PPFIBP2 PPIL2 PRELID3B PRKAR1B PRRC2A PSMD1 PSME2 PTBP2 PTPN14 RAB11A RAB11FIP3 RAB17 RAD23B RAMACL RBM19 RGS14 RND3 RNF14 RNF152 RNF185 RNF5 RNF7 RPL41 RTEL1 S1PR3 SAR1B SAT2 SCFD1 SDHC SEC14L5 SEL1L SEMA5A SERGEF SERPINA11 SERPINA7 SESN3 SETD1A SETD3 SFT2D2 SH2B1 SH3BGRL2 SIGIRR SIGLEC7 SIPA1 SIRT7 SLC12A6 SLC16A13 SLC36A4 SLC38A12 SLC40A1 SLC66A1 SLC7A6OS SLFN12L SMARCA4 SNTB1 SPACA7 SPATA20 SPATS2 SPCS3 SPEG SRSF12 STK16 STPG3 SUPV3L1 TAT TGFBR2 THBS1 TLCD4 TMEM147 TMEM243 TMEM43 TMEM45B TMF1 TMUB1 TNFSF13 TRIP10 TSC1 TSC22D3 TSPO TTC1 TTC31 TUBE1 UBE2E3 ULK2 UROC1 USP31 USP37 VASH1 VIM VMP1 VPS36 VPS39 VSIR WDR82 YAF2 YTHDF1 ZAP70 ZBTB2 ZBTB43 ZDHHC21 ZFAND5 ZFTRAF1 ZFYVE19 ZNF155 ZNF263 ZNF267 ZNF609 ZNF671 ZNF839 ZNF875 ZSCAN2 ZSWIM1
